Paper: PMC7784397
Source: Rummagene, which extracts columns of genes from supplementary tables. Genes are given as human symbols even where the study used another organism, and not in the table's order.

Column: DataSheet_1.docx-3-Uniprot_ID
Caption: and control subjects (n = 6). Detailed information about the samples is provided in **Supplementary Tables 1**  Click here for additional data file
Genes (34): ACYP2 ADAMTSL1 ADSS1 APRT ARFGAP1 C1orf174 CCDC186 CCDC28A CCDC89 DGCR8 DLG3 FAM120B FBXO15 FGF12 GIMAP8 GJB6 IDI1 KALRN MARK2 MCPH1 MRPS6 MYL4 NOL4 PSMA2 PWP1 RAMP1 RPL26 RTF1 SPATA2 THAP4 TXNRD1 UTP4 YPEL4 ZHX1
